Paper: PMC9830230
Gene lists read by software from the paper's tables and supplementary files (Rummagene). Names were converted to human gene symbols, whatever the organism studied; row order is not kept.

Column: main.nxml--Cytokine
Caption: activity are also under investigation in clinical trials, including IL-7, IL-12, IL-15, and others (**Table 3**)  Selected Cytokines Investigated in Immunotherapy Clinical TrialsIL-2IL-7IL-10IL-12IL-15IL-18IL-21
Genes (5): IL18, IL7, IL10, IL15, IL2
